Paper: PMC4358762
Gene lists read by software from the paper's tables and supplementary files (Rummagene). Names were converted to human gene symbols, whatever the organism studied; row order is not kept.

Column: v1.xml-Table_1-Receptor; v1.xml-Table_2-Receptor
Genes (8): P2RY1, P2RY11, P2RY12, P2RY13, P2RY14, P2RY2, P2RY4, P2RY6
